Paper: PMC12374128
Gene lists read by software from the paper's tables and supplementary files (Rummagene). Names were converted to human gene symbols, whatever the organism studied; row order is not kept.

Column: IJB-23-2-e4104.nxml-Table_2-GeneSymbol
Genes (8): CD68 DCUN1D2 ZBTB3 STAT3 GCNT1 TNFSF15 SCIMP IL17RA
